Paper: PMC6779144
Gene lists read by software from the paper's tables and supplementary files (Rummagene). Names were converted to human gene symbols, whatever the organism studied; row order is not kept.

Column: peerj-07-7705-s001.xlsx-Sheet1-Unnamed_0; peerj-07-7705-s002.xlsx-Sheet1-Unnamed_0
Caption: 44 collagen family genes were up-regulated in tumor tissues in both TCGA and GEO (**Tables S1**)  The results of differential expression analysis of collagen family genes in TCGA.A total of 44 collagen family genes are listed in descending order of logFC. Genes with P < 0.05 and FDR < 0.05 were considered as differentially expressed genes (DEGs). logFC, log2 (fold change); logCPM, log2 (counts per million); FDR, false discovery rate  Click here for additional data file
Genes (44): COL10A1, COL11A1, COL11A2, COL12A1, COL13A1, COL14A1, COL15A1, COL16A1, COL17A1, COL18A1, COL19A1, COL1A1, COL1A2, COL20A1, COL21A1, COL22A1, COL23A1, COL24A1, COL25A1, COL26A1, COL27A1, COL28A1, COL2A1, COL3A1, COL4A1, COL4A2, COL4A3, COL4A4, COL4A5, COL4A6, COL5A1, COL5A2, COL5A3, COL6A1, COL6A2, COL6A3, COL6A5, COL6A6, COL7A1, COL8A1, COL8A2, COL9A1, COL9A2, COL9A3
